Paper: PMC3825748
Source: Rummagene, which extracts columns of genes from supplementary tables. Genes are given as human symbols even where the study used another organism, and not in the table's order.

Column: v1.xml-Table_2-MSC-secreted_factors
Genes (11): CCL5 CXCL12 DKK1 EGF HGF IGF1 IL10 IL4 IL6 S100A4 VEGFA
